Gene lists read by software from the paper's tables and supplementary files (Rummagene). Names were converted to human gene symbols, whatever the organism studied; row order is not kept.

Genes (8): C9, C2, C7, C4A, C6, C12orf57, C3, C5
Column: 12864_2015_1224_MOESM6_ESM.xlsx-Feuil1-Unnamed_0

Paper: PMC4342825
